Paper: PMC3721195
Gene lists read by software from the paper's tables and supplementary files (Rummagene). Names were converted to human gene symbols, whatever the organism studied; row order is not kept.

Column: v1.xml-Table_1-NLR
Genes (20): NLRP8, NLRP14, NLRP12, NLRP9, CIITA, NLRC4, NLRP4, NLRP10, NLRP13, NLRC5, NLRP3, NLRP6, NLRC3, NLRP1, NLRP2, NAIP, NLRX1, NLRP11, NLRP7, NLRP5
